Paper: PMC12042324
Gene lists read by software from the paper's tables and supplementary files (Rummagene). Names were converted to human gene symbols, whatever the organism studied; row order is not kept.

Column: 40246_2025_Article_734.nxml-Table_1-Family
Genes (82): CENPA, H1-10, H1-2, H1-3, H1-4, H1-5, H1-6, H1-7, H1-8, H2AB1, H2AB2, H2AB3, H2AC11, H2AC12, H2AC13, H2AC14, H2AC15, H2AC16, H2AC17, H2AC18, H2AC20, H2AC21, H2AC25, H2AC4, H2AC6, H2AC7, H2AC8, H2AJ, H2AP, H2AX, H2AZ2, H2BC10, H2BC11, H2BC12, H2BC12L, H2BC13, H2BC14, H2BC15, H2BC17, H2BC18, H2BC21, H2BC26, H2BC3, H2BC4, H2BC5, H2BC6, H2BC7, H2BC8, H2BC9, H2BN1, H2BW1, H2BW2, H3-3B, H3-4, H3-5, H3C10, H3C11, H3C12, H3C13, H3C14, H3C15, H3C2, H3C3, H3C4, H3C6, H3C7, H3C8, H4C11, H4C12, H4C13, H4C14, H4C15, H4C16, H4C2, H4C3, H4C4, H4C5, H4C6, H4C8, H4C9, MACROH2A1, MACROH2A2

Column: 40246_2025_Article_734.nxml-Table_1-Type
Genes (19): H1-0, H1-10, H1-2, H1-3, H1-4, H1-5, H1-6, H1-7, H1-8, H2AB1, H2AX, H2AZ1, H2BC21, H2BK1, H2BN1, H3-3A, H3-4, H3-5, H3C14

Column: 40246_2025_Article_734.nxml-Table_1-Gene
Genes (72): H1-0, H1-1, H1-10, H1-2, H1-3, H1-4, H1-5, H1-6, H1-7, H1-8, H2AB1, H2AB2, H2AB3, H2AC1, H2AC11, H2AC13, H2AC14, H2AC15, H2AC16, H2AC17, H2AC18, H2AC20, H2AC4, H2AC6, H2AC7, H2AC8, H2AJ, H2AP, H2AX, H2AZ2, H2BC1, H2BC11, H2BC12, H2BC12L, H2BC13, H2BC14, H2BC15, H2BC17, H2BC21, H2BC3, H2BC5, H2BC9, H2BW1, H2BW2, H3-3B, H3-4, H3-5, H3C1, H3C10, H3C11, H3C12, H3C14, H3C2, H3C3, H3C4, H3C6, H3C7, H3C8, H4C1, H4C11, H4C12, H4C13, H4C14, H4C2, H4C3, H4C4, H4C5, H4C6, H4C8, H4C9, MACROH2A1, MACROH2A2

Column: 40246_2025_Article_734.nxml-Table_1-Protein
Genes (63): H1-0, H1-1, H1-2, H1-3, H1-4, H1-5, H1-6, H2AC11, H2AC12, H2AC13, H2AC14, H2AC15, H2AC16, H2AC17, H2AC18, H2AC20, H2AC21, H2AC25, H2AC4, H2AC6, H2AC7, H2AC8, H2AZ1, H2BC11, H2BC12, H2BC13, H2BC14, H2BC15, H2BC17, H2BC18, H2BC21, H2BC26, H2BC3, H2BC5, H2BC9, H2BK1, H3-3A, H3-4, H3C10, H3C11, H3C12, H3C13, H3C14, H3C15, H3C2, H3C3, H3C4, H3C6, H3C7, H3C8, H4C11, H4C12, H4C13, H4C14, H4C15, H4C16, H4C2, H4C3, H4C4, H4C5, H4C6, H4C8, H4C9
